Paper: PMC9340157
Source: Rummagene, which extracts columns of genes from supplementary tables. Genes are given as human symbols even where the study used another organism, and not in the table's order.

Column: fgene-13-963565.nxml--Id
Caption: to multivariate Cox regression analysis, and RS was calculated according to their risk coefficients (**Table 1**)  Risk coefficients of nine prognosis related DEGsIL18RAPCTLA4SLC2A3IL1AKRT7PEG10IGFBP2GPA33DES
Genes (9): IL1A PEG10 CTLA4 IL18RAP DES GPA33 IGFBP2 SLC2A3 KRT7
